Paper: PMC8199685
Gene lists read by software from the paper's tables and supplementary files (Rummagene). Names were converted to human gene symbols, whatever the organism studied; row order is not kept.

Column: ijms-22-06022.nxml--Targeted_Transcript_and_Increased_miRNAs
Genes (11): TXNRD2, GPX1, GPX2, TXNIP, PRDX6, PRDX1, GPX3, TXN, TXNRD1, PRDX2, PRDX3
